Paper: PMC7816587
Gene lists read by software from the paper's tables and supplementary files (Rummagene). Names were converted to human gene symbols, whatever the organism studied; row order is not kept.

Column: mmc1.docx-1-Target_P450
Caption: Multimedia component 1
Genes (7): CYP2A6, CYP2C19, CYP2C8, CYP2C9, CYP2D6, CYP2E1, CYP3A4
